Paper: PMC4190667
Gene lists read by software from the paper's tables and supplementary files (Rummagene). Names were converted to human gene symbols, whatever the organism studied; row order is not kept.

Column: v1.xml-Table_V-Gene
Genes (11): AIRE, DDC, GAD2, HDC, INS, PTPRN, SERPINB3, SOX9, TDRD6, TG, TPO
